Paper: PMC6336407 (part 2 of 2)
Gene lists read by software from the paper's tables and supplementary files (Rummagene). Names were converted to human gene symbols, whatever the organism studied; row order is not kept.

Column: elife-43036-supp3.xlsx-PAR-CLIP-MS-Unnamed_23
Caption: verifying that IRE1 associates with both the SRP and the ribosome (Figure 5F and **Supplementary file 3**)  IRE1 native IP-MS and PAR-CLIP-MS enriched peptides
Genes (53): ERN1 RPL10A RPL11 RPL13 RPL13A RPL14 RPL15 RPL17 RPL18 RPL18A RPL19 RPL21 RPL23 RPL23A RPL24 RPL27 RPL27A RPL28 RPL29 RPL3 RPL30 RPL32 RPL34 RPL35A RPL36A RPL36AL RPL37 RPL4 RPL5 RPL6 RPL7 RPL7A RPL8 RPL9 RPS11 RPS14 RPS16 RPS2 RPS23 RPS24 RPS27 RPS3 RPS5 RPS6 RPS9 RTCB SEC23B SEC63 SPCS2 SRPRB SSR2 SSR3 SSR4

Column: elife-43036-supp1.xlsx-Sheet1-Unnamed_1
Caption: of ER stress, indicating that IRE1-RNA association increases with ER stress (Figure 1C–E and **Supplementary file 1**)  Transcripts recovered in PAR-CLIP experiments performed by pulling-down on epitope-tagged IRE1 in the presence or absence of chemically induced ER-stress
Genes (358): ACTB ACTG1 ACTR1A ADAM12 ADAMTS1 ADGRE5 ADGRL3 ADIPOR1 AFF4 AGAP1 AGPAT1 AKAP12 AMIGO3 ANKS1A AP1B1 APH1A APLP2 APP ARHGEF18 ARL5B ASNS ASXL1 ATP1A1 ATP2A2 ATP6AP1 ATP6AP2 ATP6V0B ATP6V0E2 B3GALT6 B4GALT1 B4GALT3 B4GAT1 BAMBI BPNT2 BRD2 BSG C1GALT1C1 CALR CALU CAMTA1 CANX CAPN15 CBX5 CCNG1 CD151 CD164 CD47 CD63 CD81 CDC50A CDH2 CERS2 CERS6 CHD4 CHPF CLINT1 CLSTN3 CLTC CNIH1 CNPPD1 COCH COMT CPVL CREB3L2 CRMP1 CSNK1D CSNK2B CTBP2 CTSD CYBA CYP51A1 DDOST DDX24 DEGS1 DERL1 DGCR2 DHCR24 DHCR7 DHRS7B DHX15 DIAPH1 DIPK2A DNASE2 DOLPP1 DRG1 EEF2 EIF4EBP1 EP300 ERLEC1 ERN1 ERP29 ESYT2 EXTL3 F11R FADS2 FAM168B FAM53B FASN FBL FJX1 FKBP10 FLNA FN1 FSTL1 FTL FZD1 FZD2 FZD7 GANAB GCN1 GDF1 GJA3 GLIS3 GPAT3 GPR27 GRAMD1A GRB2 GRINA GXYLT1 H6PD HACD3 HACL2 HLA-DQB1 HM13 HNRNPA2B1 HSP90B1 HSPA13 HSPA5 HUWE1 HYOU1 IGF1R INSR IRAK1 ITM2C JAGN1 KCNK1 KDELR1 KDM4A KHSRP KIAA0825 KLHL28 KMT2D KPNA6 LAMC1 LAMP2 LAPTM4B LARP1 LARP4 LBR LEMD2 LGALS3BP LMAN1 LMAN2 LMX1B LNPEP LRIG3 LRP11 LRP12 LRRC59 LRRC8D LSM8 MAGED2 MAP1B MAST4 MBOAT7 MBTPS2 MCM7 MDK METTL25B MGAT1 MGAT2 MLEC MOGS MSMO1 MTDH MYADM MYDGF NACC1 NBPF12 NCLN NDST1 NFE2L1 NHS NLE1 NOP2 NPDC1 NRP1 NUCLEOLIN OS9 OSTC OXA1L P4HB PARM1 PCBD2 PCDH7 PDE3B PDGFC PDIA3 PDIA4 PDIA6 PDZD8 PEMT PHB2 PHIP PIGM PIGO PIGS PLD3 PLPP5 PLXNB2 PNPLA6 POLR2A POM121 PPIB PPP1R15B PRKCSH PRKG1 PRPF8 PRRC2B PSAP PSENEN PTDSS2 PVR RABAC1 RACK1 RAD23A REEP4 RFT1 RNF26 RPL17 RPL18 RPL8 RPLP0 RPN1 RPS4X SARAF SCD SCD5 SDC1 SDF2L1 SDF4 SDK1 SEC24C SEC31A SEC61A1 SELENON SEMA6D SERBP1 SERINC1 SIGMAR1 SKI SLC11A2 SLC15A4 SLC16A1 SLC19A1 SLC1A5 SLC20A2 SLC23A2 SLC29A1 SLC2A1 SLC30A7 SLC33A1 SLC35A2 SLC35F1 SLC38A1 SLC38A2 SLC39A1 SLC39A14 SLC39A7 SLC3A2 SLC6A15 SLC6A8 SLC6A9 SLC7A1 SLC7A11 SLC7A5 SLC9A1 SMC2 SMOC1 SND1 SON SOX4 SPEN SPINT2 SREBF1 SRPRA SRPRB SRRM2 SSR1 SSR2 SSR3 SSR4 STC2 STT3A STT3B SUN2 SURF4 SV2A SYVN1 TAP2 TBX3 TCAF1 TENM3 TEX261 TLN1 TM2D3 TM9SF4 TMBIM4 TMBIM6 TMED1 TMED10 TMED2 TMED3 TMED5 TMED7 TMED9 TMEM109 TMEM123 TMEM161A TMEM185B TMEM201 TMEM205 TMEM222 TMEM259 TMEM39B TMEM41B TMEM59 TMEM63B TMEM69 TMTC3 TNPO2 TPBG TRIM11 TRIM28 TTYH3 TUBA1C TXNDC15 UBE4A UBTF UCK2 USP22 VANGL2 VIM VMP1 VPS37B WDR90 WLS XBP1 YARS1 YIF1B YIPF2 YIPF3 ZDHHC12 ZFP64 ZFR ZMPSTE24 ZNF703 ZNRF3
